Paper: PMC9608767
Source: Rummagene, which extracts columns of genes from supplementary tables. Genes are given as human symbols even where the study used another organism, and not in the table's order.

Column: Data_Sheet_1.docx-0-Gene
Caption: Pharmacy of Southwest Medical University and stored in an MB slant medium at 4°C (**Supplementary Table 2**)  Click here for additional data file
Genes (5): GAPDH GAPDHS MYH10 OBSCN ZBTB16
